Paper: PMC8120206
Gene lists read by software from the paper's tables and supplementary files (Rummagene). Names were converted to human gene symbols, whatever the organism studied; row order is not kept.

Column: thnov11p6427s7.xlsx-Table_S4_DEG-Table_S6_Differentially_expressed_genes_of_the_Zhang_cohort
Caption: Supplementary table S6  Click here for additional data file
Genes (286): ABCB11 ABHD12B ABLIM1 ACSBG1 ADGRF1 AFMID AGR2 AKR1B10 AKR1C3 ALDH1A3 ALDH3A1 ALOX15 ALS2 ANKRD18B ANKRD35 ANXA1 ANXA9 AP3M2 APOC1 APOE AQP3 AQP5 ARHGEF37 ATAD5 ATG9B ATP10B ATP12A ATP13A4 ATP2C2 ATP6V0A4 B3GNT6 B3GNT7 BBOF1 BCAS1 BICDL2 BPIFB1 BRAP C10orf67 C15orf62 C19orf33 C1QA C1QB C1orf116 C6orf118 C7orf57 CABCOCO1 CAPN5 CAPSL CAST CCL4 CCNA1 CD164L2 CDH26 CEACAM5 CEACAM6 CEBPG CFAP20DC CFAP299 CFAP45 CFAP47 CHL1 CHP2 CHST6 CIMAP3 CIT COBL COIL CPSF6 CRYM CST6 CTSA CTSZ CWH43 CXCL17 CYP2A13 CYP2F1 DCAKD DEFB1 DEGS2 DENND2C DEPDC4 DIS3L2 DNAAF3 DNAAF6 DNAAF8 DNAH12 DNAH2 DNAH3 DNAI1 DRC1 DRC10 DRC11 DUOX2 DUOXA1 DUOXA2 DYDC1 EFHB ELF5 ENKUR EPPIN EPS8L1 ERLN EYA4 FABP3 FAM3D FAM47E FCER1G FER1L6 FGD6 FLACC1 FOXJ1 FOXK2 FTL FUT2 FUT3 FUT6 GCNT3 GDA GGCT GINS1 GNE GPRC5A GRIN3B GRM5 GTF3C3 H2BC21 HGS HMGXB4 ITIH6 IYD KCNJ16 KDM3A KLC2 KLHDC7A KNCN KPNA7 KRT12 KRT23 KRT4 KRT7 LANCL1 LCN2 LDLRAD1 LGALS9B LIN9 LIPH LOXL4 LRRC46 LYNX1 LYPD2 MALL MAP3K19 MAP6 MBTD1 MCM8 MLPH MPP7 MSMB MTBP MTNR1A MUC21 MUC4 MUC5AC MYORG NAV2 NCCRP1 NEMP1 NKG7 NQO1 NR1H3 NT5DC3 NUDCD3 NWD1 NXF2 ODAD2 ODAD3 OSCAR PACRG PADI1 PARS2 PATJ PGAP1 PI3 PIMREG PLA2G10 PNO1 PRR5-ARHGAP8 PRSS22 PSCA PSMC3IP PTK6 PTPRF PTPRH RAET1E RAET1G RENBP RFC5 RHOT1 RIIAD1 RNF183 RNF39 RNF43 ROPN1L RPRD1A RRAD RSPH1 RSPH10B2 RSPH9 S100P SACK1A SCEL SCNN1A SDR16C5 SEMA4A SERPINB1 SERPINB11 SERPINB3 SERPINB4 SERPINB7 SGMS2 SLC15A2 SLC29A3 SLC44A4 SLC51A SLC51B SLC5A1 SLC60A1 SLC6A14 SLPI SMARCC2 SMARCD1 SMIM5 SPATA18 SPATA4 SPDEF SPMIP6 SPNS2 SRD5A2 SS18L1 ST6GALNAC1 STEAP4 STOML3 SYBU SYT5 SYTL5 TACSTD2 TCN1 TEKT4 TGM1 TGM3 THAP9 TMC5 TMEM184A TMEM45B TMEM61 TMEM68 TMPRSS11D TNPO2 TPGS2 TPPP3 TRIM7 TRNP1 TSPAN1 TTC29 TTC9 TUBA4B TYROBP UBXN10 UGT1A8 UPK1B USH1C USP2 USP39 VSIG2 WDR38 WFDC2 ZBTB39 ZMYND10 ZNF112 ZNF473 ZNF474 ZNF519 ZNF543 ZNF558 ZNF74 ZNRF3
